Paper: PMC6850162
Gene lists read by software from the paper's tables and supplementary files (Rummagene). Names were converted to human gene symbols, whatever the organism studied; row order is not kept.

Column: SJI-89-na.nxml--Unnamed_0
Caption: cancer progression based on deaminase‐mediated Innate Immunity via Functional Combinatorial Association (shown in Table **1**)  A model for AID/APOBEC and ADAR heterodimer formation in advanced diseasesMaturation of genomic mutagenesisEarlyImmune stateDeaminase DBD stateAIDAPOBEC1APOBEC2APOBEC3AAPOBEC3BAPOBEC3CAPOBEC3DAPOBEC3FAPOBEC3GAPOBEC3HAPOBEC4ADAR1p150 1200 aaADAR1p110 931 aaADAR2 701 aaADAR2 674 aaADAR2 741 aaADAR2 714 aaADAR3
Genes (12): ADARB2, AICDA, APOBEC1, APOBEC2, APOBEC3A, APOBEC3B, APOBEC3C, APOBEC3D, APOBEC3F, APOBEC3G, APOBEC3H, APOBEC4
